Gene lists read by software from the paper's tables and supplementary files (Rummagene). Names were converted to human gene symbols, whatever the organism studied; row order is not kept.

Genes (7): OR10A2 MYO1D FAM220A EPB42 CPNE7 ASXL2 ZC3H12A
Column: fmed-08-724826.nxml--Unnamed_1
Caption: of mutations in many genes with variable clinical presentations (35), which is summarised in **Table 3**  Phenotypes and genetic data of LD and/or PCD among ArabsMYO1DDNAH5, PKD1L1, DNAAF5/CYP21A2, DNAI1GDF1NRHES7CCDC151, CCDC39, CCDC40, DNAH11, GOLGA3, RSPH9, CCNO, RSPH9, ITCH, MCIDAS, RSPH4A, DNAH5, CEP164, GOLGA3DNAH1DNAH5CCDC151LRRC6RSPH919q13.3

Genes (8): MYO1D ZC3H12A TMEM184A EPB42 ASXL2 FAM220A OR10A2 CPNE7
Column: fmed-08-724826.nxml--Unnamed_2

Paper: PMC8473696
